Paper: PMC10927500
Source: Rummagene, which extracts columns of genes from supplementary tables. Genes are given as human symbols even where the study used another organism, and not in the table's order.

Column: pnas.2314695121.sapp.pdf-0-pP_0_01_064_600171RAB3B
Genes (9): RIMOC1, TMEM214, TBC1D5, FADS2, SLC1A1, HMGCS1, PHLDA1, MAP1B, CA12
